Paper: PMC8406901
Gene lists read by software from the paper's tables and supplementary files (Rummagene). Names were converted to human gene symbols, whatever the organism studied; row order is not kept.

Column: etm-22-04-10615.nxml--Gene_symbol
Caption: the GSE4386 dataset were acquired with the criteria of adjusted P-value <0.05 and log[FC]≥2 (**Table II**)  Top 20 differentially expressed genes from analysis of the GSE4386 data seriesIL6FOSBCXCL8NR4A3FOSSELEEGR3CXCL2LOC285556CH25HIL1RL1SOCS3NAMPTSERPINE1ATF3IL1RNTHBS1VMP1CCL2NR4A2
Genes (19): ATF3, CCL2, CH25H, CXCL2, CXCL8, EGR3, FOS, FOSB, IL1RN, IL33R, IL6, NAMPT, NR4A2, NR4A3, SELE, SERPINE1, SOCS3, THBS1, VMP1
